Source: Rummagene, which extracts columns of genes from supplementary tables. Genes are given as human symbols even where the study used another organism, and not in the table's order.

Genes (16): C3, CCL2, CRP, CXCL8, FAS, HMOX1, ICAM1, IGF1, IL18, IL4, IL6, LEP, PPARG, TGFB1, TNF, TRAF1
Column: cells-08-01276.nxml--Gene
Caption: STAT6 as part of the regulatory network that could modulate several of these genes (**Table 1**)  Transcription factors that regulate the majority of the 17 genes identified by text mining. Each of the 17 genes was searched with the TRRUST version 2 (https://www.grnpedia.org/trrust/), TfactS (http://www.tfacts.org/) and Regulatory Circuits database (http://regulatorycircuits.org/). A total of 140 transcription factors were identified and each transcription factor was associated with at least one of the 17 genes (Supplementary Table S3). The transcription factors linked to most of the 17 genes as determined by direct evidence are shownC3CCL2CRPCXCL8FASHMOX1ICAM1IGF1IL6IL18PPARGTGFB1TNFTRAF1LEPIL4IFN-G

Paper: PMC6829898
